Paper: PMC9303934
Source: Rummagene, which extracts columns of genes from supplementary tables. Genes are given as human symbols even where the study used another organism, and not in the table's order.

Column: pnas.2200914119.sd01.xlsx-Iris-gene
Genes (1466): A2M ABCA1 ABCA6 ABCA8 ABCB1 ABCB5 ABCC11 ABCC12 ABCC3 ABCC9 ABCG2 ABHD17C ABI3BP ABTB2 ABTB3 ACSL3 ACSL4 ACTA2 ACTG2 ACTN2 ADAM12 ADAM19 ADAM22 ADAM23 ADAM28 ADAMTS1 ADAMTS14 ADAMTS15 ADAMTS16 ADAMTS17 ADAMTS19 ADAMTS3 ADAMTS6 ADAMTS9 ADAMTSL1 ADAMTSL3 ADCY1 ADCY2 ADCY5 ADCY8 ADCYAP1R1 ADGRB3 ADGRD1 ADGRF5 ADGRG6 ADGRL2 ADGRL3 ADGRL4 ADGRV1 ADIPOR2 ADM ADRA1A AFF2 AFF3 AGBL4 AGMO AHR AIF1L AJAP1 AK5 AKAP12 AKAP6 AKR1C2 ALCAM ALDH1A1 ALDH1A2 ALDH1L2 ALK ALOX15B ALOX5 ALX1 ALX4 AMOTL1 ANGPTL7 ANK2 ANK3 ANKFN1 ANKH ANKRD30B ANKRD33B ANKRD37 ANKRD7 ANO2 ANO4 ANOS1 ANTXR2 ANXA1 ANXA13 ANXA3 AOAH APBB1IP APCDD1 APOD APOLD1 AR ARAP2 ARHGAP15 ARHGAP18 ARHGAP20 ARHGAP22 ARHGAP24 ARHGAP25 ARHGAP26 ARHGAP29 ARHGAP31 ARHGAP6 ARHGDIB ARRDC3 ARSJ ARX ASTN2 ASXL3 ATL1 ATP10A ATP10B ATP1A1 ATP1A2 ATP1B3 ATP2A2 ATP6V1C2 ATP8A1 ATP8B1 ATP8B4 AZGP1 B4GALNT3 BACH1 BACH2 BAMBI BASP1 BCAT1 BCHE BCL11B BCL2 BCL2A1 BCL2L1 BICC1 BICDL1 BMP5 BMPR1B BNC2 BNIP3 BRIP1 C10orf90 C1QA C1orf21 C3AR1 C3orf70 C7 C8orf34 CA10 CA12 CA2 CA8 CABCOCO1 CABLES1 CACNA1C CACNA1E CACNA2D1 CACNA2D3 CACNB2 CACNB4 CADM1 CADM2 CADPS CALCB CALCR CALCRL CALD1 CALN1 CAMK1D CAMK4 CAMKMT CARMIL1 CASQ2 CAV1 CAV2 CBLB CCBE1 CCDC102B CCDC138 CCDC141 CCDC148 CCDC170 CCDC178 CCDC192 CCDC200 CCDC3 CCDC68 CCDC88A CCN1 CCN2 CCN4 CCSER1 CD109 CD163 CD247 CD36 CD44 CD48 CD69 CD74 CD82 CD83 CD86 CD9 CD96 CDH1 CDH10 CDH11 CDH13 CDH19 CDH20 CDK19 CDK2 CDKN1A CDKN1C CDKN2A CDON CEBPD CECR2 CELF2 CEMIP CEMIP2 CENPP CFAP161 CFAP58 CFD CFH CFTR CGNL1 CHI3L2 CHL1 CHODL CHRM3 CHST11 CHST9 CHSY1 CHSY3 CLEC2B CLEC7A CLIC4 CLIC5 CLMN CLMP CLSTN2 CMKLR1 CMTM4 CMTM7 CMTM8 CNBD1 CNN1 CNTN4 CNTN5 CNTN6 CNTNAP5 COBLL1 COL11A1 COL12A1 COL15A1 COL19A1 COL21A1 COL23A1 COL24A1 COL25A1 COL3A1 COL4A1 COL4A2 COL4A3 COL4A4 COL4A6 COL5A2 COL6A3 COL8A1 COLEC12 CP CPA3 CPA6 CPAMD8 CPEB2 CPEB4 CPM CPNE4 CPPED1 CR1 CRACD CRB1 CREB3L2 CREB5 CRISPLD2 CRPPA CRTAC1 CRYBG1 CSF1R CSF2RA CSF3 CSF3R CSGALNACT1 CSGALNACT2 CSMD2 CTH CTNNA2 CTNNA3 CTNNB1 CTNND2 CTSB CTTNBP2 CTTNBP2NL CTXND1 CXCR4 CYP19A1 CYP27A1 CYP27C1 CYP7B1 CYSLTR2 CYTH1 CYTH4 CYTIP CYTL1 CYYR1 DACH1 DACH2 DAPL1 DCC DCDC1 DCDC2C DCHS2 DCLK1 DCN DCT DDAH1 DDIT4 DENND3 DEPP1 DES DGKB DGKG DGKH DGKI DIO2 DISC1 DLC1 DLEU7 DLG2 DLGAP1 DLGAP2 DMD DNAH11 DNAJC6 DOCK10 DOCK11 DOCK2 DOCK4 DOCK5 DOCK8 DOCK9 DOK6 DPP10 DPP4 DPP6 DPYSL3 DRAM1 DSCAML1 DTHD1 DTNA DUSP6 EBF1 ECE1 EDA EDIL3 EDN2 EDN3 EDNRA EDNRB EFHD1 EFNA5 EFNB2 EGFLAM EGFR EGLN3 EIF2AK3 ELF1 ELL2 ELMO1 ELN ELOVL5 ELP4 EMB EMCN EMP1 EMX2 ENDOD1 ENOX1 ENPEP ENPP1 ENPP2 ENTREP1 ENTREP2 EPAS1 EPB41L3 EPHA3 EPHA4 EPHA7 EPS8 EPS8L2 EPSTI1 ERBB4 ERG ERI1 ERO1A ERRFI1 ESR1 ESRRG ESYT2 ETNPPL ETS1 ETS2 ETV6 EVL EXT1 EYA1 EYA4 F13A1 F3 FAM107B FAM110B FAM13C FAM177B FAM241A FAP FAR2 FAT3 FBLN1 FBN2 FBXL7 FBXO32 FCGBP FDFT1 FER1L6 FGD2 FGD5 FGF10 FGF12 FGF13 FGF14 FGF7 FGFR2 FGL1 FGL2 FHL2 FHOD3 FIGN FILIP1 FKBP5 FLI1 FLRT2 FLT1 FLVCR2 FMN1 FMN2 FMNL1 FMNL2 FMO2 FMO3 FOS FOSL2 FOXO1 FOXO3 FOXP2 FRAS1 FRMD3 FRMD4A FRMD4B FRMD5 FRMPD4 FRY FSTL4 FSTL5 FUT9 FYB1 FYB2 FYN GAB1 GAB2 GABBR2 GABRA2 GABRB1 GABRB2 GABRB3 GABRG3 GALNT10 GALNT13 GALNT14 GALNT15 GALNT17 GALNT18 GALNTL6 GAREM1 GAS2L3 GAS7 GBE1 GCH1 GCNT2 GDF15 GEM GFOD1 GFRA1 GHR GINS3 GJB6 GLCE GLDN GLIS1 GLIS3 GLRB GLUL GLYATL2 GMDS GNA14 GNAI1 GNB4 GNG2 GNPTAB GPC3 GPC5 GPC6 GPHN GPM6A GPM6B GPR158 GPR176 GPR183 GPRC5A GRAP2 GRB14 GRB2 GREM1 GREM2 GRIA2 GRIA3 GRIA4 GRID1 GRID2 GRIK1 GRIK2 GRIK3 GRIN2A GRIN2B GRIP1 GRK3 GRK5 GRM5 GRM7 GRM8 GSTA3 GTF2F2 GUCY1A1 GUCY1A2 GULP1 GXYLT2 GYG2 H1-3 H2AC6 H2BC18 H2BC4 H2BC5 H2BC8 H3-3B HAMP HAND2 HCK HCLS1 HCN1 HDAC9 HDC HERC6 HERPUD1 HGF HHIP HIF1A HIP1 HIVEP2 HIVEP3 HK2 HLA-DMB HLA-DPA1 HLA-DPB1 HLA-DQA1 HLA-DQB1 HLA-DRA HLA-DRB1 HLA-DRB5 HMCN1 HMGCLL1 HMOX1 HOMER1 HPGD HPS5 HPSE2 HRH1 HS3ST2 HS3ST3A1 HS3ST4 HS3ST5 HS6ST2 HS6ST3 HSD11B1 HSD17B2 HSPA1A HTR7 ICA1 ID1 ID2 ID3 ID4 IFI44L IGF1 IGF1R IGF2BP2 IGFBP2 IGFBP3 IGFBP4 IGFBP5 IGFBP7 IGFN1 IGSF11 IGSF21 IKZF1 IKZF3 IL10RA IL18R1 IL1RAP IL1RAPL1 IL33 INPP4B INPP5D INSC INSIG1 INSYN2B IQCJ-SCHIP1 IQGAP2 IRAG1 IRAK3 IRF4 IRS2 ITGA2 ITGA4 ITGA8 ITGAX ITGB8 ITGBL1 ITIH5 ITK ITPKB ITPR1 ITPRIP ITSN1 JAG1 JAKMIP2 JPH2 JUN KAZN KCNAB1 KCNB2 KCND2 KCND3 KCNE1 KCNE4 KCNG3 KCNH5 KCNH8 KCNIP1 KCNIP4 KCNJ3 KCNK1 KCNK5 KCNMA1 KCNMB1 KCNMB2 KCNMB4 KCNN2 KCNN3 KCNQ3 KCNQ5 KCNS3 KCNT2 KCTD1 KCTD16 KCTD8 KDR KHDRBS2 KHDRBS3 KIAA0040 KIAA1217 KIAA1549L KIF26B KIRREL3 KIT KITLG KLF12 KLF2 KLF5 KLHL1 KLHL13 KLHL29 KLHL32 KLRD1 KMO KRT17 KSR1 KYNU LAMA2 LAMA3 LAMA4 LAMC3 LAPTM5 LARGE1 LCP1 LCP2 LDB2 LDB3 LDLRAD3 LDLRAD4 LEF1 LEPR LFNG LGALS3 LGI4 LGMN LGR4 LHFPL3 LHFPL6 LILRB5 LIMCH1 LINGO2 LMCD1 LMNTD1 LMO3 LMOD1 LMX1B LONP2 LONRF1 LONRF2 LOX LPAR1 LPCAT2 LPGAT1 LRAT LRFN5 LRMDA LRP1B LRP2 LRRC4C LRRC7 LRRIQ1 LRRK1 LRRTM3 LRRTM4 LSAMP LTBP1 LURAP1L LUZP2 LXN LY86 LYN LYPD6 LYPD6B LZTS1 MACROD2 MAFB MAGI1 MAMDC2 MAML2 MAML3 MAN1A1 MAN2A1 MAOB MAP1B MAP2 MAP2K6 MAP3K8 MAPK4 MAPT MARCHF1 MARCHF3 MARCO MATN2 MB21D2 MBOAT1 MCTP1 MCTP2 MCU MCUB MDFIC MDFIC2 MDGA2 ME1 MECOM MED12L MEF2C MEGF10 MEIS1 MEIS2 MERTK MET METTL9 MFHAS1 MGAM MGAT4A MGAT5 MGP MICAL2 MITF MLANA MLLT3 MLPH MME MMP16 MMP2 MMP26 MOB3B MOXD1 MPPED2 MRC1 MROH9 MS4A4A MS4A4E MS4A6A MSR1 MT-CO1 MT-CO3 MT-CYB MT1M MT2A MTHFD1L MTSS1 MTUS2 MUSK MX2 MXRA5 MYH11 MYLK MYO10 MYO16 MYO18B MYO5A MYOC MYOCD MYOCOS MYOM1 MYRIP NAALADL2 NALCN NALF1 NAMPT NARS2 NAV2 NAV3 NCALD NCAM1 NCAM2 NCKAP1L NCKAP5 NDNF NDRG1 NEBL NECAB1 NECTIN3 NEDD4 NEDD4L NEDD9 NEGR1 NEK10 NELL2 NEXMIF NEXN NFATC2 NFKBIZ NHSL1 NHSL2 NIBAN1 NID1 NIN NIPAL2 NKAIN2 NKAIN3 NLGN1 NLGN4X NNMT NOD1 NOVA1 NOX4 NPAS3 NPFFR2 NPL NPPC NPSR1 NR4A1 NR4A2 NR4A3 NRCAM NRG1 NRG3 NRP1 NRXN1 NRXN3 NT5C3A NT5DC3 NTM NTN1 NTN4 NTNG1 NTRK3 NUAK2 OAS1 OCA2 OPCML OR7C1 OSBPL10 OSBPL3 OSBPL9 OTOGL OTULINL OTX2 P2RX7 P2RY14 P2RY8 P3H2 P4HA1 PACRG PADI2 PALLD PALM2AKAP2 PAM PAMR1 PAPPA PAPSS2 PARM1 PARP8 PARVG PAX3 PCBP3 PCDH15 PCDH17 PCDH7 PCDH9 PCED1B PCLO PCP4 PCSK2 PCSK5 PCSK6 PDE10A PDE1A PDE1C PDE3A PDE3B PDE4B PDE4D PDE7B PDGFB PDGFD PDK4 PDLIM1 PDLIM3 PDLIM5 PDP1 PDPN PDZRN3 PDZRN4 PECAM1 PELI1 PEX5L PFKFB3 PGM2L1 PGM5 PGR PHACTR3 PHC2 PHLDB2 PHLPP1 PI15 PID1 PIEZO2 PIK3R1 PIK3R5 PIP4K2A PIP5K1B PIR PITPNC1 PITX2 PIWIL1 PKHD1 PKIB PKP2 PKP4 PLA2G4A PLAGL1 PLAT PLCB1 PLCB4 PLCH1 PLCL1 PLCL2 PLCXD3 PLD1 PLD5 PLEKHA5 PLIN2 PLK2 PLOD2 PLPP1 PLPP3 PLPPR1 PLXDC2 PLXNC1 PMEL PMP22 POLR2F POSTN POU3F1 POU6F2 PPA1 PPARGC1A PPFIA2 PPM1E PPM1L PPP1R12A PPP1R13B PPP1R16B PPP2R2B PPP3CA PRAG1 PRDM1 PREX1 PRICKLE1 PRIMA1 PRKAR2B PRKCA PRKCB PRKCE PRKCH PRKD1 PRKD3 PRKG1 PRKG2 PRKX PRLR PRR16 PRRX1 PRRX2 PRSS12 PRUNE2 PSMA1 PTCHD4 PTGER3 PTGFR PTGS2 PTN PTPN22 PTPRB PTPRC PTPRD PTPRE PTPRG PTPRJ PTPRM PTPRQ PTPRZ1 PUDP PXDNL PYGL QKI QPCT R3HCC1L RAB20 RAB31 RAB3C RAB40B RALYL RAMP1 RAPGEF1 RAPGEF5 RARRES1 RASD1 RASGEF1B RASGEF1C RASSF2 RASSF3 RASSF8 RBFOX1 RBM24 RBM47 RBMS3 RBPMS RCAN1 RCAN2 RCSD1 RELN RERG RERGL RFC3 RFTN2 RGS1 RGS13 RGS2 RGS20 RGS22 RGS5 RGS7 RGS7BP RHBDL3 RHEX RHOBTB3 RHOH RIMS1 RIMS2 RIN3 RIPOR2 RNASE1 RND3 RNF144B RNF152 RNF24 RNLS ROBO1 ROBO2 ROR1 ROR2 RORA RORB RRAD RSPO2 RSPO4 RTN1 RTTN RUNX1 RUNX1T1 RYR2 RYR3 SAMD3 SAMD4A SAMHD1 SAMSN1 SAT1 SATB2 SCARA5 SCD SCIN SCN2A SCN3A SCN7A SCN9A SDC2 SDK1 SELENOP SEMA3A SEMA3C SEMA3D SEMA3E SEMA5A SEMA5B SEMA6A SEMA6D SERPINB9 SERPINE1 SERPINE2 SESN1 SETBP1 SFMBT2 SGCD SGIP1 SGK1 SH3BP5 SH3GL2 SH3GL3 SH3RF3 SHC3 SHC4 SHISA6 SHISA9 SHOX SHROOM4 SIDT1 SIPA1L1 SIPA1L2 SIRPB2 SKAP1 SKAP2 SLA SLC11A1 SLC16A10 SLC16A7 SLC18A2 SLC1A2 SLC1A3 SLC20A1 SLC22A23 SLC22A3 SLC24A2 SLC24A3 SLC24A4 SLC25A21 SLC26A4 SLC2A13 SLC2A3 SLC2A5 SLC2A9 SLC35D1 SLC35F1 SLC35F3 SLC38A11 SLC39A11 SLC39A14 SLC41A2 SLC4A11 SLC4A4 SLC4A8 SLC6A6 SLC7A1 SLC7A11 SLC7A2 SLC7A5 SLC7A6 SLC8A1 SLC8A3 SLC9A9 SLCO1C1 SLCO2B1 SLCO3A1 SLCO5A1 SLIT2 SLIT3 SMAP2 SMC6 SMOC2 SMURF1 SMYD3 SNCA SNCAIP SND1 SNED1 SNTB1 SNTG2 SNX9 SOCS6 SORBS1 SORBS2 SORCS1 SORCS3 SORL1 SOX10 SOX4 SOX5 SPAG17 SPATA9 SPATS2L SPOCK1 SPOCK3 SPON1 SPP1 SPRY1 SPRY3 SPTSSB SQSTM1 SRGAP2 SRGAP2B SRGN SRPX SRPX2 SSBP3 SSH2 ST18 ST3GAL6 ST6GAL2 ST6GALNAC2 ST6GALNAC3 ST6GALNAC5 ST8SIA4 ST8SIA6 STAB1 STAC2 STARD13 STAT4 STC1 STEAP4 STIM2 STK17B STK32A STK32B STK39 STOM STOX2 STRIP2 STS STUM STXBP1 STXBP5L STXBP6 SULF1 SULF2 SUSD6 SV2B SVEP1 SVIL SYK SYN2 SYN3 SYNPO2 SYNPR SYT1 SYT16 SYTL3 SYTL4 TACC1 TAF4B TAFA1 TAFA2 TAFA4 TAFA5 TAGLN TANC2 TBC1D4 TBC1D7 TBX20 TBX3 TBXAS1 TC2N TCF4 TENM1 TENM2 TENM3 TENM4 TENT5A TES TF TFAP2A TFAP2B TFEC TFPI TFRC TGFB2 TGFBI TGFBR2 TGFBR3 TGM2 THBS1 THBS2 THEMIS2 THSD4 THSD7B TIAM1 TIMP3 TJP1 TLE1 TLL1 TLR2 TM4SF1 TMEFF2 TMEM100 TMEM108 TMEM117 TMEM131L TMEM132B TMEM132D TMEM140 TMEM156 TMEM164 TMEM178B TMEM196 TMEM204 TMEM26 TMEM45A TMEM51 TMEM64 TMEM71 TMEM74 TMTC1 TMTC2 TNFAIP2 TNFAIP3 TNFAIP6 TNFRSF19 TNFRSF1B TNFRSF21 TNIK TNN TOX TOX3 TP63 TPH1 TPM1 TPM2 TPRG1 TPST1 TRABD2B TRDN TRHDE TRIB2 TRIM63 TRIM9 TRPC4 TRPC6 TRPM1 TRPM2 TRPM3 TSC22D3 TSHZ2 TSHZ3 TSPAN5 TTC28 TTLL7 TWIST2 TXNIP TYR TYROBP TYRP1 UAP1 UBASH3B UBE2E2 UBL3 UGCG UNC13C UNC5C UNC5D UNC79 VAV3 VCAM1 VCAN VEGFA VEGFC VENTX VGLL3 VIT VWF WDR86 WFDC1 WIF1 WNT10A WNT5B WWC1 WWOX XAF1 XKR4 XRCC4 XYLT1 ZBTB7C ZC3HAV1 ZDHHC14 ZEB1 ZFHX4 ZFP36 ZFP36L1 ZFP36L2 ZFPM2 ZFYVE16 ZMAT4 ZNF106 ZNF331 ZNF366 ZNF385B ZNF385D ZNF536 ZNF704 ZNF804A ZNF804B ZSWIM6
